Gene lists read by software from the paper's tables and supplementary files (Rummagene). Names were converted to human gene symbols, whatever the organism studied; row order is not kept.

Genes (15): C1RL, C3, CALCOCO2, CHMP5, CTSB, EIF2AK2, LONP2, MDM4, PHACTR4, PLIN5, PRKCSH, SNX1, TGOLN2, ZNF43, ZYG11B
Column: peerj-06-4466-s002.xlsx-Sheet1-Unnamed_11
Caption: found significant (FDR < 5%; 10,000 permutations) and involved 25 genes in five tissues (**Table S6**)  Associations between A-to-G(I) editing and clinical parameters  Click here for additional data file

Paper: PMC5844249
